Paper: PMC3196561
Source: Rummagene, which extracts columns of genes from supplementary tables. Genes are given as human symbols even where the study used another organism, and not in the table's order.

Column: pone.0026392.pdf-2-Gene_symbol
Genes (5): NPPB, RETN, S100A1, BDNF, MMP9
